Gene lists read by software from the paper's tables and supplementary files (Rummagene). Names were converted to human gene symbols, whatever the organism studied; row order is not kept.

Genes (6): MITF, PPP1CB, SERPINB1, SI, TFF2, WHRN
Column: 10660_2023_Article_9696.nxml--Words
Caption: (Fig. 7). The results observed also validated the method employed in this research (Table **14**)  Comparing the IT2F and the HF DEMATEL methodsD + RC1C2C3C4C5C6C7C8C9

Genes (7): C2, C3, C4A, C5, C6, C7, C9
Column: 10660_2023_Article_9696.nxml--Codes; 10660_2023_Article_9696.nxml--Others_to_Worst; 10660_2023_Article_9696.nxml--Challenges
Caption: (Fig. 7). The results observed also validated the method employed in this research (Table **14**)  Comparing the IT2F and the HF DEMATEL methodsD + RC1C2C3C4C5C6C7C8C9

Paper: PMC10112326
